Paper: PMC12517372
Source: Rummagene, which extracts columns of genes from supplementary tables. Genes are given as human symbols even where the study used another organism, and not in the table's order.

Column: iovs-66-13-12.nxml-Table-Intronic_Variants_Excluding_Variants_in_SAS_and_SDS_n_11
Genes (15): ABCA4, CNGB1, COL9A1, PRPF31, EYS, USH2A, COL2A1, RP2, RLBP1, PDE6A, SNRNP200, CEP290, TULP1, GUCA1A, SAMD11

Column: iovs-66-13-12.nxml-Table-Exonic_Variants_Except_for_the_First_Two_and_the_Last_Two_Nucleotides_N_7
Genes (5): OTX2, SEMA4A, POC1B, IMPG1, CNGB1

Column: iovs-66-13-12_s002.xlsx-Table_S2-cloning_primers-Table_S2_Primer_sequences_for_cloning; iovs-66-13-12_s002.xlsx-Table_S3-mutagenesis_primers-Table_S3_Primer_sequences_for_mutagenesis; iovs-66-13-12_s002.xlsx-Table_S7-splicing_annotation-Table_S7_Integrated_splicing_annotation_summary_for_experimentally_validated_variants
Genes (18): PDE6A, COL9A1, SAMD11, ABCA4, OTX2, IMPG1, CNGB1, CEP290, SEMA4A, RLBP1, TULP1, USH2A, GUCA1A, POC1B, EYS, PRPF31, COL2A1, SNRNP200

Column: iovs-66-13-12_s002.xlsx-Table_S4-diagnosed_cases-Unnamed_4
Genes (25): TULP1, CERKL, POC1B, RIMS1, RPGRIP1, CHM, CYP4V2, PRPF31, USH2A, OTX2, PDE6B, GNAT1, CNGB1, EYS, RLBP1, COL2A1, ABCA4, CEP290, CRB1, BEST1, BBS2, IMPG1, RP2, PRPF3, PDE6A

Column: iovs-66-13-12_s002.xlsx-Table_S6-RNA_level_consensus-Table_S6_RNA-level_consequences_of_splicing_variants_validated_by_minigene_assay_and_cross-referenced_with_LOVD_and_ClinVar_databases
Genes (17): POC1B, COL2A1, CEP290, USH2A, ABCA4, EYS, PRPF31, CNGB1, SEMA4A, PDE6A, GUCA1A, COL9A1, RLBP1, TULP1, IMPG1, SNRNP200, OTX2
